Gene lists read by software from the paper's tables and supplementary files (Rummagene). Names were converted to human gene symbols, whatever the organism studied; row order is not kept.

Genes (50): HLA-G, NCSTN, PIM2, INPP5D, MTA3, PCID2, NCAM1, LRR1, KCTD13, MET, KRT7, PEX5, MMP14, NUDT1, HLA-F, KLK5, ITPR2, IFT57, LHCGR, MITF, IFIT5, BEX3, IQCN, LYL1, MAP1S, NFYB, MAP2K1, IST1, MKI67, HLA-B, KLHL8, HLA-C, KAT7, MAST1, MMP9, MAPRE2, MPHOSPH8, PIK3CB, NCAPD2, ITPR3, MYO18A, KRT8, KRT15, PDGFD, LZTS1, LTBP1, NOD1, HSPE1, NEFL, HSPBP1
Column: 12859_2014_432_MOESM6_ESM.pdf-39-PKN1

Genes (58): NFYA, CDC25C, CUX1, PRKG1, PITPNM1, MAD2L2, CDC26, DNHD1, CSNK1A1, MAP4, DEDD, PAK6, ERG, PSMA1, CDC25A, CDC27, MEF2C, CTNNB1, PKMYT1, DUT, FBXO5, CUL1, CUL5, NES, CDCA2, PAK2, LRR1, CDC25B, FZR1, CKS1B, CDH1, IL16, MNAT1, PLK1, GADD45B, MYT1, MNDA, KIF20B, LATS1, CKS2, FRAT2, IST1, CDK1, NSFL1C, PPP1R12B, CUL3, CHMP5, DLGAP5, FER, NEDD9, GSK3B, GORASP1, MYO6, ORC1, CIBAR1, MAD2L1, GMNN, HMGA2
Column: 12859_2014_432_MOESM6_ESM.pdf-39-CDC23

Genes (33): CSTA, EXOC7, FBXW11, CETN3, DIAPH3, DERL2, EPN1, EIF3E, HLA-A, H2AC11, HLA-B, GAB1, FBXO25, DDX24, EIF4EBP1, FSHR, CIITA, DERL1, G6PD, DGCR8, FRAT2, GAPVD1, H2BC12, EIF4G3, FGFR4, FANCM, DCP1B, ERBB3, GRK4, GANAB, CSMD2, GKAP1, HDAC7
Column: 12859_2014_432_MOESM6_ESM.pdf-40-HLA-B

Genes (57): STMN2, PSMB5, PSMB3, PSMC6, PSMC2, RAB4A, PSMD5, PSMA8, SLX1B, PSMB4, PSME2, PSMA7, SLX1A, PSMD12, PSMD9, PSMD6, SEC61B, RABEP1, PSMA6, COP1, PSMD1, PSMB2, PSME4, PSMF1, PSMD13, PSMD3, RBX1, PSMB6, PSMB8, PSMC5, PSMC3, PSME1, PSMB1, PSMD14, PSMD10, PSMD4, PSMD8, PSMD7, PTCH1, PSMC1, PSME3, SKP2, PSMD2, RPS27A, PSMA3, PSMB10, PTTG1, PSMB7, PSMA5, PTPN2, PSMD11, RAB5B, RPS6KB1, SSBP1, PSMA4, PSMC4, SKP1
Column: 12859_2014_432_MOESM6_ESM.pdf-40-PSMA2

Genes (58): USP44, SYT1, ATP2B1, APLP1, ANXA2, TOR1AIP1, TBL2, TTI1, EIPR1, ZNF318, UBE2V1, ATG9A, BABAM1, BAD, ADCYAP1R1, ADM, USP16, BNIP2, TSPYL2, TRA2B, BAG3, AP2S1, CAPZA1, TTLL5, ADAM9, TRPC6, UBE2Z, CALM3, TRIOBP, WAPL, USP50, VIP, DAXX, CDC73, VIPR2, VAMP2, AP1B1, TCOF1, TPM2, UBE2A, CBLL1, TGFB1, CD9, ADAM10, ATF4, CDC25C, ZHX2, ACE2, USP9X, TPI1, TRAF4, ARHGDIB, DCAF1, USP14, CD2AP, TPM1, USP21, ADD1
Column: 12859_2014_432_MOESM6_ESM.pdf-41-CDKN3

Genes (58): CCNE1, TSC1, CDKN2A, BRCA1, CCNA2, UBA52, CBX1, ATF1, AGA, UBB, VEZT, CDC7, CAPZA1, ADNP2, CDKN1B, BAG5, VPS37A, CDC45, ATAD2, ACLY, ALB, UBE2C, CFAP298, ARID4A, WEE1, CCNA1, BRCC3, BABAM2, CDC6, TSPYL2, UBE2D1, TAP2, AIFM2, ATG5, CDK9, BARD1, BRCA2, AKAP8L, CDK2, ANXA4, AASS, TAP1, CDK6, USP16, TGFBR2, CDK7, BLM, TPP2, AATF, USP14, UBE2E1, CDKN1A, TSC2, USP9X, ATM, ATR, CBX3, ACAT2
Column: 12859_2014_432_MOESM6_ESM.pdf-41-STX5

Genes (57): RAMP3, SOX10, PRKCH, SOCS5, SGTA, SERTAD1, RXFP2, SPAG5, SELENOS, QRICH2, SCAP, SNCAIP, PTGIR, SMURF1, RAMP1, PSENEN, RLN2, SORT1, SEPTIN7, PTPRK, STMN1, SCT, PTGER4, PRKAA2, PPP3CA, PRNP, RGS6, SMS, SERPINA5, STX1A, STX4, PRPS1L1, PPFIBP2, ZNRD2, RPS6KB1, PPIA, SELE, SRF, STK11IP, PTGER2, SIRT3, RXFP1, PSAT1, SATB2, LRR1, POU5F1, STK3, STX5, SLC2A1, RNH1, PTPRG, SALL2, SSBP1, RPS6KA2, QRICH1, POLB, RICTOR
Column: 12859_2014_432_MOESM6_ESM.pdf-42-STX7

Genes (58): GINS1, CDV3, GOLGA2, HOMEZ, ERCC2, COIL, FANCC, HLA-B, DDB1, KAT7, E2F1, HIVEP1, H2AX, FANCA, FANCI, CHAF1B, GSTM3, FSCN1, DDX3X, NELFB, H1-1, CDT1, ILK, ERCC1, CHD1L, ELF3, PRKDC, HEATR1, DDB2, COPS2, FOXM1, COPS6, GTF2H3, EIF1B, FANCG, DRG1, HUWE1, EMD, GOT2, CUL4A, DBF4, DTL, FBXO21, FIGNL1, ETFA, DNAJA3, ERCC8, FANCM, CHEK1, CREB5, FEN1, CUL4B, CTR9, HPRT1, GANAB, E2F4, DNAJB11, CLSPN
Column: 12859_2014_432_MOESM6_ESM.pdf-42-CDKN2C

Genes (58): PGM1, HSPA1B, INO80B, MACF1, ODF1, NEDD9, NFE2L2, LDLR, NAPA, ITGB2, GRIN2B, HNF4A, LHB, IL2RG, GPBAR1, INSIG2, JPH1, NID1, KLK2, HNRNPLL, NHP2, PIWIL1, P4HA1, NFYC, ITGA2, PARD6A, HLA-C, MC1R, MC5R, MAPK8IP1, NR4A2, KRIT1, NCAPH, KLK13, HTR7, MAP3K11, KRT17, MORC4, KITLG, ISYNA1, NOTCH3, KIF14, OXSR1, MAG, LIN7A, HSD17B3, IRS2, PKMYT1, IL2RB, HTRA2, OTUB1, MAPKBP1, IAPP, MYO6, HMGN3, MAPKAPK3, MLF2, HMOX2
Column: 12859_2014_432_MOESM6_ESM.pdf-43-PLD1

Genes (58): KAT7, MYOC, POLE, RAD18, LMNB1, POLA1, MCM3, MAGED1, P4HA1, PARP10, PCNA, MCM10, NEK6, METTL13, MYC, PRKDC, MPG, MCM8, MCM2, LEO1, PRPS1L1, PCID2, ORC4, NDUFAF3, ORC6, MSH6, PRIM1, PAXIP1, MSH2, POT1, POLE2, PRKAB1, ORC5, MYBL2, NGLY1, MCM4, MAPRE2, RAD23B, POLB, MLH1, POGZ, ORC3, MYH9, PLEKHG4, MCM5, POLA2, MCC, ORC2, PICK1, MCM7, KLHL8, RAD51, MCL1, NUMA1, MCM6, LMNA, NBN, PRIM2
Column: 12859_2014_432_MOESM6_ESM.pdf-43-KCTD13

Genes (58): DAZ1, FGB, CALCB, FBXO11, EEA1, FGF18, CHMP5, DDX4, CEP350, FHL5, ERG, CTTN, CSF2, RETREG2, ETFB, CSF2RA, CRB1, DGKZ, DNM1, DEDD, CDKL5, DBN1, DLG1, ERBIN, COMT, CALD1, DMWD, GFI1, FER, FBXO21, DR1, CAPNS1, GLO1, CAMK2B, GAB2, DDIT3, FTL, FLOT1, EGR2, ELF1, DNAJA2, CCT6B, FGF2, CD36, CALCRL, CD19, DHX16, CGA, CHIC2, CASP2, FGFR3, CYP17A1, CSF2RB, FCHSD2, EDF1, EIF4H, FSHB, CRHR2
Column: 12859_2014_432_MOESM6_ESM.pdf-44-GMIP

Genes (58): WAPL, UIMC1, SPAG1, TFDP1, TSPYL5, USP1, SEZ6L2, RBBP4, RPA2, DCAF1, BUD23, RFC1, TERF1, RB1, RPA1, RSBN1L, TOR1AIP1, UBE2A, RFC4, TOPBP1, RRM2, TFDP2, TARDBP, UBTF, UBN2, UBA3, RBL2, TERF2IP, TOP2A, RECQL5, UNG, S100A7, SSRP1, RPA3, IFT54, TP53BP1, TMPO, UHRF2, UBE2T, RECQL4, TLE1, SMC3, SUMO2, RBL1, USP7, SAP130, UCHL5, SUPT5H, UBE3A, RNF185, TDRD7, TERF2, USP25, TKT, WDR5, RBM48, SMC6, RAG2
Column: 12859_2014_432_MOESM6_ESM.pdf-44-RAG1

Genes (58): BRD1, ZBTB5, TSSK4, BHLHE40, CFAP52, BIRC7, ATF3, VAMP7, UBXN6, TSKS, WIPF2, ZZEF1, ADCYAP1, TRAM1, TSC22D3, TNP1, ALCAM, ABCA1, KMT2B, TGFBR3, TRPC7, CATSPERT, USO1, ADNP2, RTRAF, ASRGL1, BAG6, VEZT, PYM1, BCL10, THBS1, TGFB2, BMPR1B, ANLN, USP25, MYG1, ANKLE2, ACTC1, SUGT1, BABAM1, AIFM1, BRAF, TPM4, AKT2, AARS1, C9orf78, TAPBP, ALDH18A1, B4GALT1, TRIP4, TSPAN4, BCAT1, AMPH, WDR6, USPL1, UBA3, WFS1, TGFB1I1
Column: 12859_2014_432_MOESM6_ESM.pdf-45-CACNA1C

Genes (58): ASCC1, KLHL15, GCLM, CCNDBP1, HDAC9, ATRN, KLHL24, MINDY3, CHL1, HERC1, IGFBP7, GPS1, PALM2AKAP2, FBXO22, CRB1, DCAF11, PATJ, FBXO17, KLHL9, FBXO46, BASP1, COPS5, COPS7B, DCAF4, KLHL42, CSF2, APLP2, EEF2K, ZNF541, FBXO11, ZMYM1, ARFGAP1, ABCA1, ATP5F1A, EDF1, COPS4, LIN7C, WDTC1, RACK1, DACH1, DOCK7, GFER, ETS2, XRCC5, DAPK1, ZBTB32, CLCN7, ASCC3, HNF4G, EPB41L2, FBXW7, BCL10, ELOF1, FOSL1, ZNF232, KLHL18, HHEX, JUN
Column: 12859_2014_432_MOESM6_ESM.pdf-45-WDR61

Genes (57): SELP, PROS1, SOX8, S100A13, PACSIN3, SERPINF2, PRKG1, PPP1R15A, RNFT1, STK39, PPP3CB, SNX17, RSBN1L, SCAPER, SLC4A8, PPP1R12A, PLA2G2A, PLAC8, SNAP23, RORA, PPP1R13B, SPATA24, PIK3CD, SNAPC5, PRKACB, RAB3GAP2, PASK, SARS2, STAT4, STIM1, RNF5, RGS2, PRR5, SNRK, PAX8, PRKCSH, STMN2, PGAM5, RNF146, POU2F2, PGM2, RTN4R, PLK3, PGK1, PPA1, SRP54, PDHX, SOX30, RBM48, PPP1R12B, RAB3A, PDIA4, SRP72, RECQL, SLAIN2, STK4, PLOD1
Column: 12859_2014_432_MOESM6_ESM.pdf-46-STX8

Genes (57): CEP164, TMOD1, ALMS1, PPOX, PLA2G4A, SS18, CEP290, TOR1AIP2, ACTR1A, NR4A3, MAPKAPK5, CDK5RAP2, CEP250, RNF187, TGIF1, MAFG, CEP135, NAT14, NTRK3, MAP2K2, TPM1, CALB2, RNF20, CPAP, CEP192, NACA, KMT2C, RPS6KA2, AMOTL1, SOX30, NFE2L1, SLC4A8, PALS1, MPDZ, CCP110, PPP3CB, PACS1, STOML2, UCHL3, MIF, AKAP9, NEFM, ATP2B1, ZNF282, S100A7A, B4GALT1, TCL1A, CD276, CDK11A, TCF20, MAFK, MAPK14, SHISA5, MAFB, NR5A2, CEP152, MAPRE3
Column: 12859_2014_432_MOESM6_ESM.pdf-46-LRRC14

Genes (57): MYSM1, KCNIP3, MLF1, MYOC, NTRK2, HSPG2, WDR83, KLK10, IRAG2, NFASC, HYOU1, LDLRAP1, OTUD5, KRI1, PALS1, MALT1, MAP4, DRC9, NOTCH2, NQO2, IL6ST, KLHL13, MAP7, NDN, STK26, OGG1, KLHDC3, MEX3B, NUMB, LRP2, LAMB1, LRRK2, LINGO1, NRG1, MIB1, NUMBL, KLK6, NRG4, KPNA5, NCKIPSD, IFITM1, KL, NECAP1, LAMP2, KMT2E, IL16, MSTO1, MCL1, KLB, KLHL22, MMEL1, LAMA1, ITGB8, ODF2L, ITGA4, INSR, IL5RA
Column: 12859_2014_432_MOESM6_ESM.pdf-47-P01213

Genes (57): COPS8, CEP55, CEP70, DCTN2, PLK4, CEP78, CEP72, MAPRE1, NINL, PRKACA, HAUS2, OFD1, NDE1, CEP41, SFI1, HSP90AA1, DCTN1, CEP57, CEP43, CEP76, PCNT, COPS7A, DYNLL1, TUBB4B, RYK, CNTN2, SDCCAG8, MMP14, DYNC1H1, OGA, DCTN3, CSNK1D, DAB1, PCM1, DYNC1I2, CLASP1, NEDD1, KRT18, PAFAH1B1, PPP1R2, ODF2, PRKAR2B, ODF1, ERBIN, CNTRL, CEP63, NEK2, CETN2, PPP2R1A, CKAP5, CSNK1E, DCTN5, TUBA4A, SSNA1, TUBA1A, SPAG5, SLAIN2
Column: 12859_2014_432_MOESM6_ESM.pdf-47-CEP350

Genes (58): ERAP2, FGF22, DFFA, HES1, FGF9, DAZ4, DAPK1, EREG, GART, HDAC9, HSDL2, GSK3A, GSS, ERO1A, EXOC6, DFFB, EEF2K, GPR37, DOK1, HSD17B10, FGF19, GRIP1, DHPS, EIF2AK3, DCXR, DLGAP4, F10, GADD45B, HOOK2, GRIA1, FNTA, DCAF4, TSLIG3A, FGF4, GSR, DVL2, ERAP1, DAZL, DVL1, GALK1, ERLIN2, FLOT2, EDC4, DKKL1, GOLGA2, DPH1, FRYL, FGF1, GOLGA3, FGFR2, GAD1, DALRD3, FGF6, FRS2, FDXR, F8, GRM4, ERN1
Column: 12859_2014_432_MOESM6_ESM.pdf-48-HSPA14

Genes (58): FES, EPHA8, CSF1, TUBGCP2, FGF19, CASP3, CGN, BLNK, DSG3, CD2AP, DLAT, TUBG1, ADD1, FLACC1, DBNL, DOK1, CNN2, AKAP8, CSF2RB, TUBGCP5, BIRC6, DCLK1, TUBGCP3, AKT3, CBL, DIABLO, DSG2, EZR, CAST, DLGAP4, FGF18, TUBGCP6, CSF2RA, TUBG2, ATP6V1E2, TEPSIN, CD93, YWHAE, BIRC7, YWHAH, APPL1, CAMK4, CD55, CRKL, DPH2, DIP2B, AKT2, AKAP1, WWTR1, BCDIN3D, CDK11B, TUBGCP4, CAV1, CFDP1, DPYSL5, ATG4D, DCC, BTF3
Column: 12859_2014_432_MOESM6_ESM.pdf-48-TUBB

Genes (58): AP1M2, ATF6, CAMP, COPS3, CSNK1G1, CTSH, ADAM2, CARD11, ADAP1, CEP55, ASB9, APOA1, CD14, COPS2, ACIN1, CREB5, CBFB, CLYBL, CD8A, CST3, BCL2L11, CNTN1, CAST, ATF1, COL25A1, CRYAB, APBA1, ANKIB1, C1D, CDK5R1, CD55, CARS1, ASCC2, CAPN11, BACE1, CRYZ, COX7A2, CAMK4, PRMT2IP, CD93, CAD, CAMK1, AASS, CREB3, CTSB, BLNK, COPS7A, ACHE, CYP51A1, BLMH, BIRC6, APH1A, NAXE, COPS8, CLU, APOE, ALDOA, ABHD2
Column: 12859_2014_432_MOESM6_ESM.pdf-49-DAB1

Genes (58): GAD1, IL7R, IL3RA, INSR, GCLC, MAPT, MAP4K5, MAPK1, MAZ, IRS1, FGF9, FLOT1, LCK, FNBP1, FGFR3, FRS2, KL, FGFR4, KIRREL1, IL5RA, JAK1, JAK2, FGFR2, GRIPAP1, MAPK9, MAPKBP1, MAPK10, IL2RB, HAX1, FGFR1, FGF6, FYN, IL2RG, HRAS, HNF4A, GLRX, GAB2, FHOD1, KRAS, FRS3, IL4R, GAB1, FGF22, GAS2, LYN, FGF2, KITLG, LRBA, KLB, INPP5D, KIT, MAPK8IP3, FNTA, MAPK8, HEY2, HCLS1, FGF4, IRS2
Column: 12859_2014_432_MOESM6_ESM.pdf-49-FGF1

Genes (58): TES, SPP1, ZMYM1, VTI1A, UTRN, VAPA, WNK3, TPD52L3, ZNF274, TMOD1, TRIP12, TUBA3D, TRIB1, STOML2, STAR, USP6, SV2A, ZFC3H1, TEK, USP30, UBE2M, UBE2J2, STX6, UBE4B, UNC5B, SPACA3, UBAP2, TSPAN6, TRPM7, TG, VTI1B, USP3, ZNF541, SS18, TMUB1, ZNF200, TCF19, TSPYL5, CRIPTO, TMEM62, USP32, TSPY1, TPD52L2, TDRD7, SPAG1, TRIM38, UBE2J1, WDR35, ZNF282, TSPY3, THOP1, TTC1, UBN2, TMEFF2, SPARCL1, TCL1A, UCHL3, TGIF1
Column: 12859_2014_432_MOESM6_ESM.pdf-50-ZNHIT2

Genes (57): PLK3, PKN2, PPP1R11, OCLN, PDE10A, RASA1, PDAP1, PRKRIP1, NEDD4, MST1R, STK26, MSN, PIK3CB, PLA2G6, PIP5K1A, PTK2, NMT1, RET, PPP1R12A, PAWR, PTEN, RNF34, PDGFRB, PRDX2, PLAC8, PTPRK, NDUFS1, PTPRG, NTRK2, PARG, POP1, PIK3R1, PRKCD, PIK3CD, PLCG1, PRKCZ, PDE5A, PDGFRA, PICALM, OSTF1, OBI1, NRAS, NFATC3, NPHS1, NTRK1, NFE2L2, RIMS1, PRKN, BEX3, NR5A1, PXN, NMT2, PRKCQ, PDE6A, NCKIPSD, PTPRE, PTPN11
Column: 12859_2014_432_MOESM6_ESM.pdf-50-MET

Genes (57): SEL1L, SNAP25, PARP10, SHE, PICK1, SCFD1, PLCH1, PHF7, SCAF4, RGS20, PAWR, PTPN13, OBI1, REEP6, SLK, PPID, ENTR1, RSPH3, SORL1, PKD2, PPP1R2, SLC5A1, SNAP29, RET, SLC17A7, PLBD2, RASGRP1, PDXDC1, RASA2, PRDM4, PDAP1, SERPINA3, SMUG1, POP1, PCSK7, SMPD2, PKN2, PPM1E, RAB4A, SIVA1, SMC6, PPFIA1, PRPS2, RASGRP2, RIOK1, PIH1D2, SLC25A31, PC, PDIA6, PRPSAP1, PTCH1, PTGFRN, RIMS1, PLEKHG4, PLXNA1, PITRM1, PICALM
Column: 12859_2014_432_MOESM6_ESM.pdf-51-SPA17

Genes (57): ARHGDIB, UBR7, YES1, STAT6, APBB3, SHC1, AKAP3, USP32, SOCS5, SNX17, AP2A1, SNCG, SPTAN1, ZNF746, XRCC4, THOP1, A2M, WNK3, SRC, ALCAM, UNC5B, APBA3, ABL1, SLFN5, TEK, SLK, AP1M2, SLC1A2, SOX8, UBE4B, APBB1, USP44, SYT1, ARHGDIA, ARHGAP28, TES, AMOT, VAV1, SARS2, USP6, TRIP13, ZFC3H1, SPTBN1, SLC4A1AP, ANKS1A, ARHGEF11, SELP, APOE, ARHGAP19, ADAM2, S100A13, AP2S1, APBB2, TCOF1, SCG3, SRF, AP4S1
Column: 12859_2014_432_MOESM6_ESM.pdf-51-RNF7

Genes (58): MYCBPAP, MKRN2, LRP8, NSMCE3, MBOAT7, MAFK, MELTF, OAT, LPIN2, MAP4K5, LEO1, LZIC, NDUFAF3, NPHS1, MST1R, MFAP1, MAFG, LRBA, NACA, NOS1, NMT2, MAP4K3, NUCB2, PAK6, MAFB, METAP2, NEFM, PACSIN2, NLRP3, PACS1, LSS, OSTF1, NAA11, MAPK8IP3, NAPG, LIN7C, MUC1, NR5A2, NUDT11, MAPRE3, NR4A3, NMT1, METTL13, MIF, MMP11, MTFR1, OGA, NGLY1, KMT2C, MYOCD, NANOG, NTRK3, MAZ, MPP1, LRP1B, NPAT, KLHL23, MAT1A
Column: 12859_2014_432_MOESM6_ESM.pdf-52-PARG

Genes (58): BIN1, CLYBL, CD9, DYNLL2, CD46, ASRGL1, DLG5, CYP2E1, ECT2, DKKL1, FN1, ATN1, DNM1, BCAT1, CALM3, CD19, ERBB2, CAMLG, CCDC97, CSK, COL1A1, DEPDC7, GKAP1, F10, CDKL5, GMIP, ERBB4, ERBB3, DLC1, CR2, BCR, ARPC5, DTNBP1, EPHB4, DUSP15, CD81, EGFR, DHRS2, CD82, CD44, CD63, BCL2L11, FGB, CDH2, CRK, CDC42, GCDH, BCAR1, CD99, CLTA, CACNA1C, EPN1, CLGN, CSMD2, EGF, BNIP2, C21orf91, CACNA1A
Column: 12859_2014_432_MOESM6_ESM.pdf-52-ARHGEF12

Genes (58): GAS2, KBTBD3, GRIPAP1, EPB41L3, FNBP1, GCLC, HNF4G, ETS2, HERC1, FUNDC2, ECE1, FKBP1A, GORASP1, SACK1F, HADH, HSBP1, HAX1, HMOX1, HOMER2, ELN, HSPB8, IDE, GOT2, KIRREL1, HIVEP1, ECM1, GPX1, INTS7, ELAVL2, GRIK3, HCLS1, GYPC, F7, GCLM, IL1B, LAMTOR5, HADHB, GLE1, ERLIN1, FOSL1, KIDINS220, IGSF8, EPHB4, ERP44, GRIA3, FHOD1, FIGNL1, GLRX, ERP29, G2E3, GRM1, HEY2, HOMEZ, CIBAR1, PATJ, FBXW7, GNAO1, KIF20B
Column: 12859_2014_432_MOESM6_ESM.pdf-53-KLHDC5

Genes (58): IFIT5, MAST1, KRT17, HBEGF, NPHP1, ITGA6, JAK3, MAPKAPK3, IDE, MMP11, MAP2K6, LGALS1, MACF1, KLK13, NID1, ITGB1, MEF2A, LAMC1, MPP1, NUMB, KLK2, KALRN, L1CAM, NUMBL, HGS, IQCN, ITGB2, ITGB4, NCK1, LTBP1, MAP3K5, LINGO1, PARD6A, ITGA3, ITGA2, ITGA4, MAP4K3, MMP9, MAPK11, LAMA4, MAPK8IP2, KRIT1, ITGB8, MUC1, MAGI1, KRT7, PKN1, GRB2, MAP3K7, GYPC, GPX1, HSPG2, IGSF8, MCF2, MMP2, LAMA1, LAMB2, LAMC3
Column: 12859_2014_432_MOESM6_ESM.pdf-53-GPANK1

Genes (58): DBNL, CAT, CTSV, DNAJC3, CFDP1, DHRS2, DGKI, DGKH, DSG3, CHRNA7, DNM1L, CTR9, COPS4, CCDC14, DGKD, CD63, CKAP2, DCAF11, DCTN5, COL4A5, DGKA, DGKK, DGKQ, CTSD, CGRRF1, CPT1A, UTP4, CLGN, DUT, CRTAP, COL6A3, CLCN7, DSG2, DNAJC10, COL4A2, CDK11A, DLAT, CCNF, DGKB, CSF1, CYP2E1, CDV3, CPE, DAGLB, DYRK2, CDK11B, CLSTN1, CD276, DPYSL5, MIX23, DNHD1, DACH1, CCDC97, CPEB1, DLGAP5, DNAJC13, CCHCR1, DAB2IP
Column: 12859_2014_432_MOESM6_ESM.pdf-54-DYRK3

Genes (58): PLD1, SRGAP3, RACGAP1, STAT4, SERPINA3, ENTR1, TGFB1, PTPRO, SELE, TGFB2, SLC17A7, SPP1, PLD2, SH3KBP1, SPARCL1, SERPINA5, STK39, SERPINF2, SFN, SLC5A1, SNAP25, RNF32, TIAM1, TGFBR3, SHE, RHOA, RHOG, SPAG9, SPA17, PPFIA1, PTPRJ, RAF1, PTPN12, RAB3A, RTN4, PTGFRN, RDX, SPACA3, PPIA, PTPRC, PPFIBP2, PTPRB, RAC1, TNC, RAP1A, TAB1, STAM2, PPP5C, THBS1, SMS, PTPN1, RTN4R, SPARC, ROCK1, TPD52L1, SCFD1, TG, SH3GL3
Column: 12859_2014_432_MOESM6_ESM.pdf-54-PLCH1

Genes (58): AIFM2, YBX2, ACOT7, APOA2, AGPAT5, BCAP29, APOB, APBA3, WDR54, CAMLG, VARS2, VAMP3, ACE, BTN3A3, AKAP3, VSIG4, BLVRB, AP4S1, CFAP298, CAPZA2, APCS, ZPBP, ARL6IP5, ALG2, ZFHX4, ARL6, ADNP, APBA2, ATP6V1E2, USP47, USP38, APBB3, BAG4, AMOTL1, VAMP4, AKAP8, APBB2, ZNF711, AATF, ATG4B, ZP3, ARL15, AMZ2, BBS7, ZDHHC20, VAMP1, APPBP2, AGRN, AIMP2, APEH, ZNF232, ZBTB39, ALDH1A2, BPGM, ARPC5, ARMC10, BAG5, FLACC1
Column: 12859_2014_432_MOESM6_ESM.pdf-55-CAPZA3

Genes (58): VAV2, NPAT, OIP5, BUB1, TRIP6, NDEL1, PPP1CC, TSKS, SGO2, KIF15, CENPN, CSNK2B, KIF2C, TPD52L3, CDC20, RORA, RUVBL2, CENPA, NPM1, KAT5, ITGB3BP, KIF9, ACTL6A, TSPAN4, VWF, EIF6, INO80B, INCENP, CEP126, SARNP, VPS13A, AURKB, HJURP, BUB3, ODF2L, CDCA8, TRIB1, KLC1, BIRC5, NUDC, ZHX2, VAPA, APH1A, VTN, RUVBL1, WIPF2, KNL1, BRD1, PPP1CA, UBQLN1, LPIN2, NFRKB, KIF11, KIF2B, UBQLN4, FUNDC2, KIF18A, MKI67
Column: 12859_2014_432_MOESM6_ESM.pdf-55-TPD52L2

Genes (57): SLC45A4, TUBD1, TMEM132A, TDRKH, SLC4A1AP, THEM4, TSEN34, TBC1D7, STX2, SLC41A3, SLFN5, TTLL4, STX12, TBC1D8B, TCF20, TMCC2, CDC50B, SORCS3, SPEF2, SLC32A1, TNFRSF21, SOAT1, TOMM5, TOR1AIP2, TXNDC2, SLC40A1, UBR7, SVIP, SPON1, SYNRG, TRAF5, TMEM67, TTC7B, SLC2A3, TMPRSS12, TMEM191B, SNAP47, TMEM192, SYTL4, MACO1, TM2D1, TPTE, TMEM191C, THYN1, CDC50A, TOMM70, TTC33, TPPP, TRIAP1, UBE2Q1, IFT56, STX3, THUMPD3, SLC2A5, SSPN, STX1B, STX10
Column: 12859_2014_432_MOESM6_ESM.pdf-56-UNC13B

Genes (58): ANGPT1, XPO1, ADCY9, ADCY2, BTK, ADAP1, ADCYAP1, CALM1, ADRA2A, ADA, YEATS4, BDKRB1, ADM, ADCY3, ZWILCH, ARHGEF25, ANXA1, CAMK2B, C3, AMBP, TTI1, ADCY5, ADCY8, AGTR1, AMZ2, C3AR1, TOX4, APLN, ARHGEF1, AGT, ADRA1A, CZIB, CALCRL, ADORA2A, GRK2, APH1B, ADRB1, ATP5IF1, ADCY4, TTI2, BCL6, ZNHIT2, ADCY7, BDKRB2, ADCY1, ADORA1, ADORA3, TRRAP, AGTR2, ATP2B4, C5, ATG4B, ACE2, CALCB, ADCY6, APLNR, AVPR1A, ADCYAP1R1
Column: 12859_2014_432_MOESM6_ESM.pdf-56-TELO2

Genes (57): RNF7, PRKRIP1, RGS12, SLC18A3, RNF20, RAPGEF2, SEZ6L2, PPP3R2, PTDSS2, RNF187, SERF1A, PRMT7, S100A7A, RNF34, SCO1, PREP, PPOX, RAB5B, RASGRP3, PRSS3, SAMD9, PRSS2, PSMG1, RELN, S100PBP, RGS19, PXDNL, RAB28, SIL1, PRSS21, PITPNM1, PPP1R11, SHISA5, RAB2A, POP7, SCG3, SESN3, SETD4, SLC18A2, HACD2, PRSS1, PLA2G6, RAB24, SEC22C, PGM3, PRKG2, PI4K2A, PLP2, PTPN9, SLC1A2, SCCPDH, RNF19B, PIGV, SEC14L2, SEC22B, PGK2, PIP5K1A
Column: 12859_2014_432_MOESM6_ESM.pdf-57-SLC2A14

Genes (58): GALR1, DGKQ, F2RL3, CCL27, DRD3, F2RL1, CXCR4, GABBR1, DGKI, CCKBR, CXCL12, DGKH, CCL28, DAGLB, CNR1, CHRM2, DGKZ, ACKR3, DLG4, CRHR2, CXCL10, DGKE, FPR3, FSHR, ELF1, F2RL2, CCR2, CSAD, CCDC14, DGKK, FPR2, CCR10, EDNRB, FOXE1, CCL5, FOSL2, EDNRA, CXCL16, F2R, CXCL9, CCR7, CXCR3, CCL21, CHRM3, CCL20, DGKA, DGKD, GABBR2, FSHB, EDN1, CGA, CYP17A1, DLG1, DGKB, EREG, CHRM5, DNAJC13, DYSF
Column: 12859_2014_432_MOESM6_ESM.pdf-57-CCBP2

Genes (56): NPTX1, NDUFS1, MORC1, PCYT2, MFF, NEFH, MNDA, METAP1, MTX2, MYT1, MSR1, NFE2L1, NES, NDRG3, MEX3C, PDE5A, MAGEB1, MMP17, NSUN3, LYPD3, NEK10, MEFV, MFAP3L, MAP2K2, NF1, PDE10A, MAP3K2, NSDHL, PDE6A, OSTC, NUDT12, MFAP5, ORMDL2, NXT2, NTF4, LTBP4, PWWP3B, P2RX7, NAT14, NPTXR, LZTFL1, MRAS, OR4N4, NUDT2, OCLN, NHLRC1, MPDZ, LRRC37B, PAPOLB, OSMR, PARG, LRWD1, NECAB3, NPTX2, NME5, PAK3
Column: 12859_2014_432_MOESM6_ESM.pdf-58-PGAM1

Genes (57): JUNB, GNA13, GNRHR, GRIK3, GPR4, HDAC7, ITPR1, GRM2, GNAI1, GRIN2B, GNG2, INSL3, GNAT2, HTR5A, GRK4, GPR55, GPSM2, HTR2A, GPRC6A, GNA14, GNAI2, GNAI3, GNB1, HRH3, PTGDR2, GNA12, GNAZ, GRM1, GPR18, GRM4, GNRH1, GNAS, ITPR3, IAPP, HRH4, JUND, GPBAR1, JAG2, IL1RAP, GNA15, HCAR2, HRH1, GPR65, ITGAX, HCRT, HSD17B3, HEBP1, GHSR, GRP, ITPR2, HTR7, GRK5, GNA11, GNAQ, GPR68, GPER1, GRPR
Column: 12859_2014_432_MOESM6_ESM.pdf-58-GHRL

Genes (58): LMBRD2, ITM2B, IFT122, IFT81, HINT3, KLHL15, GRIP2, GRM2, IL1RAP, GRIA2, GPALPP1, KLHL9, KBTBD4, IFT74, GPSM2, HSPB6, GPNMB, IMPACT, HFE, HMGA2, HTR3A, KLHL11, IL13RA2, GUCY1A1, KCNE3, HAS3, KLHL24, ITM2A, KIAA0319L, LOXL2, GUCY1B1, LATS1, LCORL, HTRA1, HLA-A, GPANK1, HHEX, LRP1, JPT1, GOSR1, GNAT2, GPAT2, KCTD7, HENMT1, KLHL18, GRIA4, IGSF21, IL32, HACL1, IGFBP7, LAMC2, KATNAL1, IFT52, KLHL7, LRP6, ITGAM, GPC1, GPS1
Column: 12859_2014_432_MOESM6_ESM.pdf-59-LRRC14

Genes (56): NPBWR1, LIN7A, NMUR1, PENK, METAP2, NOS1, MRAS, P2RY13, LHCGR, OXER1, MCHR2, LPAR6, MCHR1, NTSR2, NPFF, P2RY11, LHB, PDYN, NMBR, P2RY14, LPAR3, P2RY12, LPAR4, NMB, MTNR1A, OPRK1, NRG1, NPFFR1, PDPK1, NOTCH2, NOTCH1, NPW, NPB, OPN4, NPSR1, NMUR2, NCSTN, NOTCH3, LTB4R2, NPFFR2, LPAR1, LPAR2, NPY1R, OR4N4, NRG4, NPY5R, P2RY1, MMEL1, MC5R, MC1R, KLHL23, NMU, KISS1, NUDT12, PCSK7, OXT
Column: 12859_2014_432_MOESM6_ESM.pdf-59-KIDINS220

Genes (58): DNAJC5, FABP7, DNAJC28, ERO1B, DAPP1, DHX35, DHDDS, EPM2A, MINDY3, GAS7, DYSF, DOLK, EFCAB11, FIS1, FBRS, DNAH1, ELOF1, EFEMP1, F13A1, CSAD, DIP2A, DAZ2, CRYBB2, EPHA10, DPEP1, DOCK7, DNAAF1, CSNK1G3, FBXO46, DENND4C, DLG5, DPH2, DOP1A, F12, DIP2B, MTFR2, DVL3, DNAJC17, DOC2A, FAM135A, FBXO17, EGFLAM, FBXO2, FBXO22, FCHSD1, FBXO27, CRYGC, FOXE1, EPB41L2, DCLK1, DOC2B, FAM184A, CCN2, DCBLD1, DAZ3, DNAJC1, CRYZL1, CTAG2
Column: 12859_2014_432_MOESM6_ESM.pdf-60-GFER

Genes (58): RPS6KB2, RXFP1, RAMP3, PIK3R2, RGS12, SET, PROKR1, RLN3, PRKCH, PLCB3, SERF1A, PROK1, PROKR2, RGS6, SCT, PRKCE, PLCB4, PLCB1, PRKD1, PIK3R3, PTGIR, PTGFR, RASA2, RASGRP1, PTGER2, RAMP1, SIVA1, PMCH, RXFP3, PTGER4, RGS19, PTAFR, PIK3CG, SLC2A5, PRMT7, POMC, PTGER3, PTH2R, RGS2, RXFP2, RASGRP3, RXFP4, S1PR5, PSENEN, RLN2, QRFP, S1PR1, S1PR2, PTH1R, S1PR3, PLCB2, PRKG2, PYY, SEC14L2, PTHLH, PPP3CA, RASGRP2, PROK2
Column: 12859_2014_432_MOESM6_ESM.pdf-60-PIK3CA

Genes (56): BGN, TEPSIN, COL4A3, IFT38, C21orf91, COL4A6, BRPF1, KNSTRN, BTF3, FIRRM, BACE2, CACNA2D2, CPLX1, CACNB3, BEX1, CALU, CCDC86, CACNG4, CDCA2, BASP1, CIAPIN1, CHL1, SMIM7, SETD9, BCDIN3D, CCDC42, CABYR, CACNG2, C2CD2, HROB, CLSTN3, COL18A1, RGCC, TEX30, CCNDBP1, CASP8, DNAAF3, CHRNB1, CLPTM1L, OSER1, CNTN4, COL4A1, CNTN3, CACNB4, C16orf78, ERICH3, BRSK1, CACNA1B, ATP5IF1, C18orf21, CATSPERG, CGN, COPS7B, CNN2, ATRN, CZIB
Column: 12859_2014_432_MOESM6_ESM.pdf-61-CR2

Genes (57): CUL2, TPM4, BIRC2, PC, KLHDC3, VARS2, SMPD2, WDR35, USP3, SYK, UTRN, ATF6, CKAP4, ERLIN1, FAF1, OTUB1, SSTR2, VIPR1, TAC1, TTC1, AMFR, LRR1, ERN1, PLA2G2A, VSIG4, TRPC6, KMT2B, DERL1, GSR, CAPN11, TPM2, THEM4, ASCC2, SSTR3, USP47, ATF4, TRPC7, NHERF2, FBXW11, ATP6AP1, USPL1, UTS2, TRPC1, DERL2, UTS2B, G6PD, HERPUD1, TRH, TRIO, HFE, KLHL22, GET4, VIPR2, VCAN, TRPM7, CAPNS1, VIP
Column: 12859_2014_432_MOESM6_ESM.pdf-61-SLC9A3R1

Genes (25): AKAP1, ADO, APMAP, ASCC1, ACSL5, ADAM8, ATG4D, ALG8, AMBP, AGA, ANGPT1, ADAM33, ALDOC, ADAMTSL2, ASCC3, AGPS, ACBD3, PALM2AKAP2, AGER, ANGEL1, AKT3, ABCB1, ATCAY, ARFGAP1, ATP6AP1
Column: 12859_2014_432_MOESM6_ESM.pdf-62-ATP8B3

Genes (25): SYVN1, UBXN7, USP50, TNIK, VCP, UBR2, PRKAR1A, UBXN6, SVIP, WFS1, TMUB1, UBE2J2, UBE2S, PRKCSH, UFD1, SNCAIP, UBE2J1, UCHL1, SGTA, SEL1L, UBE2Z, USP21, XBP1, PPM1E, SELENOS
Column: 12859_2014_432_MOESM6_ESM.pdf-62-PLAA

Genes (11): TUBB, GRP, GNB1, PPID, DPEP1, PDIA4, OAT, APLP2, DNAH1, TMPRSS12, CDK5
Column: 12859_2014_432_MOESM2_ESM.docx-0-testicular_tissue_protein

Genes (22): PGAM1, TIMP1, UCHL1, GNAQ, NID1, HSPB1, YWHAZ, TGM2, CST3, HSPA1A, HYOU1, CANX, CPE, CAT, APOA1, HSD17B10, HSPD1, CRYAB, FTL, COL1A2, HSPB6, ADCY5
Column: 12859_2014_432_MOESM2_ESM.docx-0-non-sperm_located_sperm_milieu_epididymal_protein

Genes (24): ANXA1, HSPA8, GPC1, GNA15, GAPDH, NSF, HSP90AA1, CALR, HSP90B1, GANAB, CLU, C3, HSPA5, CTSB, NTN1, NMBR, APCS, ADCY8, CAPZA2, PDIA3, CTSD, ADCY1, PPIA, HSPA4
Column: 12859_2014_432_MOESM2_ESM.docx-0-sperm-located_epididymal_protein_also_detected_in_sperm_milieu

Genes (8): ITGB5, CLU, CTSD, PPIA, COPS5, HADH, HSP90B1, HSP90AA1
Column: 12859_2014_432_MOESM2_ESM.docx-0-sperm-located_testicular_protein_also_detected_in_sperm_milieu

Genes (7): PPIB, HYOU1, CRYAB, HSPA1A, HSPB1, PDIA6, HSD17B10
Column: 12859_2014_432_MOESM2_ESM.docx-0-sperm_milieu_testicular_protein

Genes (24): CTSB, ADCY5, HSPA8, GPC1, GRP, NMBR, COL1A2, OAT, C3, APLP2, NTN1, ITM2B, ADCY8, DNAH1, GNAQ, HSPB6, PDIA3, GNB1, GANAB, GNA15, APOA1, CST3, HSPD1, HSPA5
Column: 12859_2014_432_MOESM2_ESM.docx-0-non_common_between_epididymis_and_testis

Genes (7): PGAM1, TIMP1, TTR, PDIA4, TGM2, PPID, UCHL1
Column: 12859_2014_432_MOESM2_ESM.docx-0-non_common_between_epididymis_and_testis_1

Genes (21): CRYAB, APCS, HSP90AA1, CDK5, PDIA6, HSD17B10, PPIA, ANXA1, HSPB1, HYOU1, GAPDH, TUBB, HSPA1A, HSP90B1, HADH, HSPA4, CALR, CAT, CLU, PPIB, CTSD
Column: 12859_2014_432_MOESM2_ESM.docx-0-common_between_epididymis_and_testis

Genes (6): APCS, CLU, C3, GANAB, PDIA3, ADCY8
Column: 12859_2014_432_MOESM2_ESM.docx-0-common_between_sperm_and_testis

Paper: PMC4384327 (part 4 of 4)
